Gene lists read by software from the paper's tables and supplementary files (Rummagene). Names were converted to human gene symbols, whatever the organism studied; row order is not kept.

Genes (11): RPE65 FUCA2 HM13 RPL27A KYAT1 TOMM40 PTX3 SLC1A3 RPL4 VMP1 RPS25
Column: elife-93796.nxml-Table_1-Direct_interaction

Genes (8): ROBO1 ACOX3 ABCB1 RRP9 SLC8A1 CAMSAP2 ITGA7 COX6C
Column: elife-93796.nxml-Table_1-Indirect_interaction

Paper: PMC11421850
